Paper: PMC6430059
Source: Rummagene, which extracts columns of genes from supplementary tables. Genes are given as human symbols even where the study used another organism, and not in the table's order.

Column: SCT3-6-2020-s001.docx-0-GF
Caption: Supporting Information Table S1  Click here for additional data file
Genes (11): GDF15, FGF4, IGFBP3, BDNF, PROK1, AR, GDNF, IGFBP1, HGF, EGF, FGF7
